Paper: PMC12289796
Gene lists read by software from the paper's tables and supplementary files (Rummagene). Names were converted to human gene symbols, whatever the organism studied; row order is not kept.

Column: 415_2025_13268_MOESM1_ESM.docx-2-Peripheral_immune_biomarkers
Genes (6): IL22 IL6 IL4 IL18 MMP8 IL2
